Source: Rummagene, which extracts columns of genes from supplementary tables. Genes are given as human symbols even where the study used another organism, and not in the table's order.

Genes (100): ABL1, ADORA1, ADORA2A, ADORA2B, ADORA3, AGER, AIM2, APIP, APOE, BRD4, BSG, CAMP, CARD8, CASP1, CASP3, CASP4, CASP5, CASP6, CASP8, CD274, CDK9, CEBPB, CHRFAM7A, CPTP, CRTAC1, CTSV, DDX3X, DHX9, DPP8, DPP9, EEF2K, ELANE, ELAVL1, EPHA2, FGF21, FNDC4, FNDC5, FOXO3, GBP1, GJA1, GSDMA, GSDMB, GSDMC, GSDMD, GSK3B, GZMA, GZMB, HDAC6, HMGB1, IFI16, IKBKE, IL18, IL1B, IL32, IRF3, MALT1, METTL14, METTL3, MLKL, MPEG1, MST1, NAIP, NEK7, NFE2L2, NFKB1, NLRC4, NLRP1, NLRP3, NLRX1, P2RX7, PCSK9, PECAM1, PGF, PKM, PRDM1, PRF1, PTEN, PTGS2, PYCARD, SDHB, SIRT1, SLC16A4, SQSTM1, STAT3, STK4, TET2, TFAM, TLR2, TP53, TREM1, TREM2, TRIM24, TRIM31, TSLP, TXNIP, UBR2, UTS2, VDR, ZBP1, ZDHHC1
Column: supplementary_table_revision_bbad487.xlsx-S2-Table_S2_Pyroptosis-related_genes_from_the_genecard_database
Caption: enrolled in this work were publicly available in the TCGA, GEO and ICGC databases (**Table S1**)  Click here for additional data file

Genes (1214): A1CF, AADAC, AAK1, AAMDC, ABCB4, ABI3, ABRACL, ACAA1, ACAA2, ACAP1, ACAT1, ACAT2, ACOT13, ACOX1, ACOX2, ACP5, ACSL1, ACTB, ACTR2, ACTR3, ADA2, ADGRE5, ADH1A, ADH1B, ADH1C, ADH4, ADH5, ADI1, ADIRF, AFM, AFMID, AGT, AGXT, AHCY, AHSA1, AHSG, AIF1, AIG1, AK1, AK2, AK4, AKAP13, AKIRIN2, AKNA, AKR1A1, AKR1B10, AKR1C1, AKR1C2, AKR1C3, AKR1C4, ALB, ALDH1A1, ALDH2, ALDH6A1, ALDH7A1, ALDOB, ALDOC, ALOX5AP, AMBP, AMD1, ANAPC11, ANG, ANGPTL3, ANGPTL8, ANKRD12, ANKRD44, ANPEP, ANXA1, ANXA4, ANXA6, AOPEP, AP1S2, AP2S1, APBB1IP, APCS, APOA1, APOA2, APOA5, APOB, APOBEC3C, APOBEC3G, APOC1, APOC2, APOC3, APOH, APOM, AREG, ARF4, ARF6, ARG1, ARHGAP15, ARHGAP29, ARHGDIB, ARHGEF1, ARID4B, ARID5A, ARID5B, ARL4C, ARL4D, ARL6IP5, ARPC1A, ARPC1B, ARPC2, ARRB2, ASAH1, ASGR1, ASGR2, ASL, ASPH, ASS1, ATOX1, ATP1B1, ATP1B3, ATP5F1B, ATP5F1C, ATP5IF1, ATP5MC1, ATP5MC3, ATP5ME, ATP5MF, ATP5MJ, ATP5MK, ATP5PD, ATP5PF, ATP5PO, ATP6V1B2, AURKAIP1, AZGP1, B2M, BAAT, BAD, BAG3, BANF1, BATF, BAZ1A, BCAM, BCAS2, BCHE, BCL2A1, BCLAF1, BEX3, BHMT, BHMT2, BIN2, BIRC3, BNIP3, BST2, BTG1, BTG2, BTG3, BTN3A2, BUB3, C12orf57, C1QA, C1QB, C1QC, C1R, C1S, C1orf162, C2, C3, C4BPA, C4BPB, C5, C5AR1, C8B, C8G, CACYBP, CADM1, CALD1, CALM1, CAMTA1, CAP1, CAPG, CAPZA1, CAPZB, CARD16, CARD8, CARHSP1, CASP1, CASP3, CASP4, CASP8, CAT, CAV1, CAV2, CBLB, CBR1, CCL16, CCL20, CCL3, CCL3L3, CCL4, CCL4L2, CCL5, CCND2, CCND3, CCNDBP1, CCNH, CCNI, CCNL1, CD151, CD163, CD2, CD24, CD247, CD27, CD37, CD3D, CD3E, CD3G, CD4, CD44, CD48, CD52, CD53, CD55, CD59, CD63, CD68, CD69, CD7, CD74, CD83, CD84, CD8A, CD8B, CD96, CD99, CDC42SE1, CDC42SE2, CDO1, CEBPA, CEBPB, CELF2, CEMIP2, CES1, CES2, CFB, CFD, CFDP1, CFH, CFHR1, CFHR2, CFI, CFLAR, CHCHD2, CHD1, CHMP1B, CHMP2A, CHMP4A, CHORDC1, CHST12, CIRBP, CISD1, CISD3, CITED2, CKLF, CKS1B, CLDN1, CLDN7, CLEC2B, CLEC2D, CLIC1, CLK1, CLU, CMBL, CMC1, CNN2, CNN3, CNOT6L, CNPY2, COA3, COA4, COASY, COL18A1, COMMD4, CORO1A, CORO1B, COTL1, COX14, COX17, COX5B, COX6A1, COX6B1, COX6C, COX7A2, COX7B, COX7C, COX8A, COXFA4, COXFA4L2, CP, CPB2, CPS1, CREG1, CREM, CRIP1, CRIP2, CSNK2B, CSRP1, CSRP2, CST3, CST7, CTSB, CTSC, CTSD, CTSL, CTSS, CTSW, CTSZ, CTTN, CUTA, CXCL2, CXCL3, CXCL8, CXCR4, CYB5A, CYB5R3, CYBA, CYBB, CYLD, CYP2A6, CYP2A7, CYP2C8, CYP2C9, CYP2D6, CYP2E1, CYP4F3, CYRIB, CYSTM1, CYTIP, DAB2, DBI, DCK, DCXR, DDAH1, DDIT4, DDT, DDX24, DDX3X, DDX5, DDX6, DECR1, DEFB1, DENND10, DEPP1, DHCR24, DHRS3, DIO1, DNAJA1, DNAJA4, DNAJB1, DNAJB4, DNAJB6, DNPH1, DOCK8, DOK2, DPM3, DPYS, DST, DSTN, DUSP1, DUSP10, DUSP2, DUSP23, DUSP4, EBP, ECH1, ECHDC2, ECHS1, ECI2, EDF1, EEF1A1, EEF1B2, EEF1D, EFHD2, EFNA1, EIF1, EIF2S2, EIF3F, EIF4A2, EIF4A3, EIF5, EIF6, ELF1, ELF3, ELOB, ELOC, EMB, EML4, EMP2, EMP3, EPAS1, EPC1, EPHX1, EPHX2, EPSTI1, ERBB3, ERG28, ERGIC3, ERH, ESPN, ETFA, ETFB, ETFRF1, ETS1, EVI2A, EVI2B, EVL, EZR, F10, F12, F2, FABP1, FABP5, FAH, FAM162A, FAM177A1, FASN, FBP1, FCER1G, FCGR2A, FCGR3A, FDPS, FERMT3, FGA, FGB, FGFR1OP2, FGG, FGGY, FGL1, FGL2, FH, FIS1, FKBP2, FKBP3, FKBP5, FMNL1, FMO3, FMO5, FN1, FNBP1, FOLR2, FOS, FOSB, FOSL2, FTH1, FUOM, FUS, FXYD1, FXYD5, FYB1, FYN, G3BP2, GABARAP, GABARAPL1, GALK1, GALT, GAMT, GAPDH, GATM, GBP1, GBP2, GC, GCC2, GCHFR, GGCT, GGH, GIMAP4, GIMAP7, GJB1, GLIPR1, GLIPR2, GLO1, GLUL, GLYCTK, GMFG, GNG11, GNG2, GNG5, GNLY, GNMT, GOLT1A, GPBP1, GPC3, GPNMB, GPR171, GPR183, GPR65, GPRC5C, GPSM3, GPX2, GPX3, GPX4, GRHPR, GSTA1, GSTA2, GSTA4, GSTM3, GTF2B, GTSF1, GYPC, GZMA, GZMB, GZMH, GZMK, GZMM, H1-0, H1-2, H2AJ, H3-3B, HAAO, HAVCR2, HCLS1, HCST, HDHD3, HERPUD1, HES1, HGD, HIGD1A, HINT1, HINT2, HLA-A, HLA-B, HLA-C, HLA-DMA, HLA-DMB, HLA-DPA1, HLA-DPB1, HLA-DQA1, HLA-DQA2, HLA-DQB1, HLA-DRA, HLA-DRB1, HLA-DRB5, HLA-E, HLA-F, HMGB1, HMGB2, HMGB3, HMGCL, HMGCS2, HMGN2, HMOX1, HNRNPA0, HNRNPA1, HNRNPUL1, HOPX, HP, HPD, HPGD, HPN, HPX, HRG, HSD17B10, HSD17B6, HSP90AA1, HSP90AB1, HSP90B1, HSPA1A, HSPA1B, HSPA6, HSPA8, HSPD1, HSPE1, HSPH1, HYAL1, ICAM1, ICAM3, ID2, ID3, IDH1, IDS, IER2, IER3, IER5, IFI16, IFI27, IFITM3, IFNG, IFNGR1, IFRD1, IGFBP4, IGFBP7, IGSF6, IL10RA, IL1B, IL2RG, IL32, IL7R, IQGAP1, IRF1, IRF3, ISG15, ISG20, ISOC2, ITGB2, ITIH1, ITIH2, ITIH3, ITM2A, ITM2B, IVNS1ABP, JAK1, JAML, JUN, JUNB, JUND, KDELR1, KDM6B, KHK, KIF22, KLF2, KLF4, KLF6, KLRB1, KLRD1, KMT2E, KNG1, KRT18, KRT8, KRTCAP2, LACTB2, LAMTOR2, LAMTOR5, LAPTM4A, LAPTM5, LAT, LBH, LCK, LCP1, LCP2, LDHA, LDHB, LEAP2, LECT2, LEPROTL1, LGALS3, LGALS4, LGMN, LIMD2, LIMS1, LIPA, LITAF, LPXN, LRG1, LRRFIP1, LSM3, LSM5, LSP1, LST1, LTB, LY6E, LY96, LYAR, LYST, M6PR, MAF, MAFB, MAGEA3, MAOB, MAP1LC3B, MAP3K13, MAP3K8, MASP2, MAT1A, MBNL1, MCFD2, MCL1, MDK, MEA1, MFSD1, MGAT4A, MGMT, MGP, MGST1, MGST2, MGST3, MKKS, MLF2, MMAB, MOB1A, MOB4, MPC2, MPLKIP, MPST, MRPL12, MRPL14, MRPL20, MRPL24, MRPL27, MRPL34, MRPL36, MRPL40, MRPL51, MRPL55, MRPL57, MRPS12, MRPS15, MRPS18B, MS4A4A, MS4A6A, MS4A7, MSMO1, MSN, MSR1, MSRB1, MT1E, MT1G, MT1X, MT2A, MTCH2, MTHFD2, MTHFS, MTTP, MTUS1, MXD1, MYADM, MYL12A, MYL6B, MYL9, MYLIP, MYLK, MYO1F, N4BP2L2, NABP1, NAMPT, NAXE, NCKAP1L, NCOR2, NDRG2, NDUFA1, NDUFA11, NDUFA2, NDUFA6, NDUFA8, NDUFAB1, NDUFAF3, NDUFB1, NDUFB10, NDUFB11, NDUFB2, NDUFB4, NDUFB6, NDUFB7, NDUFB9, NDUFC1, NDUFC2, NDUFS2, NDUFS4, NDUFS6, NDUFS8, NDUFV2, NDUFV3, NFE2L2, NFIA, NFIB, NFKB1, NFKB2, NFKBIA, NFKBIZ, NHERF2, NHP2, NINJ1, NIT2, NKG7, NME1, NNMT, NOP53, NOP58, NPC2, NQO2, NR0B2, NR4A2, NUCB2, NUCKS1, NUDT5, NUPR1, OAZ1, OAZ2, ODF2L, OFD1, ORM1, ORM2, OSTF1, OTC, P4HB, PABPC1, PAGE2, PAGE5, PAH, PAICS, PARP8, PAXX, PBXIP1, PCBD1, PCBP1, PCK1, PCK2, PCSK7, PDCD4, PDCD5, PDE4B, PDIA4, PDIA6, PDLIM1, PDZK1, PEBP1, PEG10, PFDN5, PFDN6, PFKFB3, PFN1, PGM1, PGRMC1, PHB1, PHB2, PHGDH, PHLDA1, PHPT1, PHYH, PIK3IP1, PIK3R1, PIM2, PIM3, PIN4, PIP4K2A, PKIG, PKM, PLAAT4, PLAC8, PLAUR, PLD3, PLEK, PLG, PLIN2, PLK3, PLP2, PLPP1, PLS3, PMAIP1, PNKD, PNRC1, POLD2, POLR2F, POLR2I, POLR2J, POLR2L, PON1, PON2, PON3, PPIA, PPIB, PPIC, PPM1K, PPP1R15A, PPP1R16A, PPP1R18, PPP1R2, PPP2R5C, PPT1, PRAP1, PRDM1, PRDX1, PRDX2, PRDX3, PRDX4, PRDX5, PRDX6, PRF1, PRG4, PRKACB, PRKCH, PRMT2, PRMT9, PRNP, PROC, PRPF38B, PRRC2C, PRXL2A, PSAP, PSAT1, PSMA7, PSMB2, PSMB3, PSMB5, PSMB7, PSMB9, PSMD4, PTGER4, PTGR1, PTMS, PTPN22, PTPN7, PTPRC, PTPRE, PTPRF, PXMP2, PYCARD, PYHIN1, QDPR, QPRT, RAB13, RAB27A, RAB8B, RAB9A, RAC2, RAMP1, RANBP2, RAP1A, RAP1B, RARRES2, RASGEF1B, RBP4, RBP5, RBPJ, RDH16, RDX, REEP6, REL, RESF1, RGCC, RGN, RGS1, RGS10, RGS2, RHOC, RHOF, RHOG, RHOH, RIDA, RILPL2, RIPK2, RNASE1, RNASE6, RNASET2, RNF149, RNF181, RNF19A, RNF5, ROMO1, RORA, RPA3, RPL10, RPL12, RPL13, RPL13A, RPL17, RPL21, RPL23A, RPL26, RPL27A, RPL28, RPL31, RPL34, RPL39, RPLP2, RPN2, RPS14, RPS15, RPS15A, RPS19, RPS2, RPS25, RPS27, RPS27A, RPS29, RPS3, RPS4X, RSRP1, RUNX3, S100A10, S100A11, S100A13, S100A16, S100A4, SAA1, SAA4, SAMHD1, SAMSN1, SAR1B, SARAF, SAT1, SCCPDH, SCD, SCP2, SDC1, SDC2, SDC4, SDCBP, SDHC, SEC11C, SEC61A1, SEC61B, SEC61G, SELENBP1, SELENOM, SELENOP, SERPINA1, SERPINA4, SERPINA5, SERPINA6, SERPINA7, SERPINB9, SERPINC1, SERPIND1, SERPINF1, SERPINF2, SERPING1, SF3B6, SFT2D1, SGK1, SH2D1A, SH2D2A, SH3BGRL3, SH3KBP1, SHMT1, SIGMAR1, SKAP1, SLA, SLC22A7, SLC25A39, SLC25A4, SLC25A5, SLC25A6, SLC27A5, SLC2A2, SLC2A3, SLC35B1, SLC37A4, SLC38A1, SLC38A3, SLC38A4, SLC3A2, SLC40A1, SLC50A1, SLC5A3, SLIRP, SLPI, SMAP2, SMCHD1, SMIM14, SMLR1, SNRPC, SNRPE, SNRPF, SNX10, SOD1, SOD2, SORBS2, SORD, SOX4, SP100, SPARC, SPARCL1, SPCS1, SPINK1, SPOCK2, SPON2, SPP1, SPTSSA, SQSTM1, SRGN, SRP9, SRSF2, SRSF5, SRSF7, SSBP1, SSR3, STARD10, STAT1, STAT3, STAT4, STING1, STK17A, STK17B, STK4, STMN1, STOML2, STX11, SUCLG1, SULT1A1, SULT2A1, SWI5, SYAP1, SYNE2, SYTL3, TAF7, TAGAP, TALDO1, TANK, TAP1, TAT, TBCA, TBCC, TCEA2, TCEA3, TCEAL4, TCEAL9, TCIM, TDO2, TENT5C, TERF2IP, TF, TFF3, TFPI, TGIF1, TIGIT, TIMM13, TIMM8B, TIMP1, TIPARP, TKFC, TLE4, TM4SF1, TM4SF4, TM4SF5, TM7SF2, TMBIM6, TMED2, TMEM106C, TMEM141, TMEM14A, TMEM14B, TMEM14C, TMEM176A, TMEM176B, TMEM205, TMEM208, TMEM243, TMEM256, TMEM258, TMEM9, TMEM97, TMSB10, TMSB4X, TMT1A, TNFAIP3, TNFAIP8, TNFRSF1B, TNFRSF4, TNFSF10, TNFSF13B, TPI1, TPM1, TPP1, TPT1, TRAF3IP3, TRAT1, TRIM22, TRIP6, TSC22D1, TSC22D3, TSPAN6, TSPAN8, TSPYL2, TST, TTR, TUBA1A, TUBA4A, TUBB, TUBG1, TUFM, TXN, TXNDC17, TXNIP, TYMP, TYROBP, UBC, UBE2B, UBE2D3, UBL5, UCP2, UGDH, UGT2B10, UGT2B15, UGT2B4, UGT2B7, UPB1, UQCC2, UQCC3, UQCR10, UQCRC1, UQCRH, UQCRQ, UROD, USP15, VAMP2, VAMP8, VIM, VKORC1, VPS25, VPS37B, VSIR, VTN, WAS, WIPF1, WTAP, YBX1, YIF1A, YPEL5, YWHAZ, ZC3H12A, ZC3HAV1, ZEB2, ZFAND2A, ZFAND5, ZFP36, ZFP36L2, ZNF267, ZNF331, ZNF593, ZNHIT1
Column: supplementary_table_revision_bbad487.xlsx-S4-Table_S4_DEGs_between_high_and_low_pyroptosis_cells
Caption: enrolled in this work were publicly available in the TCGA, GEO and ICGC databases (**Table S1**)  Click here for additional data file

Genes (86): ABRACL, ACAP1, ACTR3, ADGRE5, AP1S2, AP2S1, C5AR1, CAMTA1, CAP1, CAPG, CD44, CD8A, CHCHD2, CISD1, COA4, CTSC, CXCL8, CYSTM1, DAB2, DDX3X, ERGIC3, FABP5, FCER1G, FKBP3, GPX4, GZMH, HINT1, HMOX1, IDH1, KDELR1, KLF2, KLRB1, LAMTOR5, LECT2, LGALS3, LGMN, LSM5, MGMT, MRPL36, MRPS15, MTHFS, NABP1, NDUFA6, NHP2, NQO2, PFKFB3, PIN4, PKM, PLAUR, PMAIP1, POLD2, POLR2L, PPIA, PPP1R16A, PPT1, PRDX5, PRDX6, PRNP, PSAP, PSMA7, PSMB5, RAB13, RGS2, S100A11, SEC61G, SF3B6, SFT2D1, SLC25A39, SLC38A1, SNRPC, SSBP1, STAT4, STOML2, SWI5, TALDO1, TBCA, TIMM13, TMEM14B, TMEM14C, TMEM208, TNFRSF4, TPI1, UQCRH, UROD, YIF1A, YWHAZ
Column: supplementary_table_revision_bbad487.xlsx-S6-Table_S6_Univariable_Cox_regression_analysis_in_TCGA_cohort
Caption: enrolled in this work were publicly available in the TCGA, GEO and ICGC databases (**Table S1**)  Click here for additional data file

Paper: PMC10777172
